Paper: PMC11769810
Gene lists read by software from the paper's tables and supplementary files (Rummagene). Names were converted to human gene symbols, whatever the organism studied; row order is not kept.

Column: Table1.docx-4-Primers
Genes (10): GAPDH GFER HMGCR LDLR ME3 MMP13 PPP4R3A RAB11FIP2 SREBF2 TRMT61A
